Paper: PMC11890719
Gene lists read by software from the paper's tables and supplementary files (Rummagene). Names were converted to human gene symbols, whatever the organism studied; row order is not kept.

Column: 40104_2025_Article_1159.nxml-Table_2-Gene_name
Genes (24): ADCY4, NDUFA3, HDAC3, TXN, SDR16C5, GSTT1, MAP2K6, MTMR8, ENO3, APOB, SPINK9, SAT2, CTSH, BPI, GALC, HADHA, P4HB, DECR1, PROS1, HBZ, PLG, TNFAIP8, CFB, CTSB

Column: 40104_2025_1159_MOESM2_ESM.xlsx-Table_S3-Unnamed_2
Genes (81): TRIM23, MRPL20, CMBL, HBZ, PFDN4, NDUFA3, KRT14, F2, ENO3, P4HB, KDM2A, HNRNPD, HBB, EEF1A2, SDF4, PSMA5, MAP2K6, NUCB2, MYOM2, TXN, BPI, PTN, EMC1, ATOX1, MTMR8, SKP1, DECR1, SDR16C5, SRP19, ARHGEF18, TNPO2, NASP, CASC3, CFB, APOB, ANP32E, RCN2, AHNAK, HSD17B11, GSTT1, RPS16, PFAS, RPS18, LTF, DCTN2, MRPL47, PLG, UBL3, GC, PROS1, RPL13A, TPT1, SLC15A1, RCN1, SPINK9, RBP1, PTMS, CNPY2, CTSH, AIF1L, SAT2, BCCIP, HDAC3, RPLP2, KNG1, CTSB, EZR, EPHX2, TPM1, WIZ, SERPINC1, ADCY4, IER3IP1, NUP210, RPS13, PPP3R1, RABL6, GALC, EEF1B2, APOH, TNFAIP8

Column: 40104_2025_1159_MOESM2_ESM.xlsx-Table_S4-Unnamed_11
Genes (13): HBB, SAT2, TPM1, SRP19, APOH, CTSB, SDR16C5, MAP2K6, KNG1, ENO3, PLG, MTMR8, EPHX2
